Source: Rummagene, which extracts columns of genes from supplementary tables. Genes are given as human symbols even where the study used another organism, and not in the table's order.

Genes (7): C3 BBS9 C6 C12orf57 C2 C5 C4A
Column: main.nxml--Chain_length
Caption: scans for the high throughput: for the acylcarnitines precursor ion scan at m/z 85 (**Table 1**)  Saturated acylcarnitines by acyl chain length as butyl esters and their molecular ionsC2C3C4C5C6C8C10C12C14C16C18

Paper: PMC7046813
